Gene lists read by software from the paper's tables and supplementary files (Rummagene). Names were converted to human gene symbols, whatever the organism studied; row order is not kept.

Genes (8): VPS13A ATG12 ATG7 ATG16L1 RB1CC1 BECN1 ATG13 ATG16L2
Column: mmc2.xlsx-Table_S1-Supplemental_Table_1_Differential_gene_expression_of_autophagy_initiation_genes_in_human_coronary_arteries_from_ischemic_versus_normal_hearts
Caption: and 2 autophagy initiation genes (ATG7 and ATG16L2) that were upregulated (Figure 2A and **Table S1**)  Table S1. Differential gene expression of autophagy initiation genes in human coronary arteries from ischemic versus normal hearts

Paper: PMC10681952
